Paper: PMC5823368
Source: Rummagene, which extracts columns of genes from supplementary tables. Genes are given as human symbols even where the study used another organism, and not in the table's order.

Column: pone.0190698.s006.xlsx-Sheet1-Unnamed_1
Caption: and antibody performance to choose candidate genes for subsequent studies (Table 4, Fig 5, S3–**S5**)  Correlation between DNA methylation and RNA- Seq—female pairs analysis.(XLSX)  Click here for additional data file
Genes (258): ABCC4 ABHD16B ABRAXAS1 ACSL6 ADAM33 ADAMTS7 ADAR AEN AKAP19 AP1B1 ARHGEF10 ARHGEF10L ARRDC3 ATAD3C ATG16L1 ATP5F1A AUTS2 AVPI1 BAG6 BAHCC1 BNC1 BORCS6 BTRC C19orf47 C1QC CACNA1H CADM2 CBLN2 CCDC117 CDH23 CFAP68 CHL1 CKAP5 CLMP CMIP COL11A2 COL1A1 COLEC10 CR1L CUX1 CYB5D2 CYTH4 DBNL DCAF8L2 DDX19A DECR1 DELE1 DGKD DGKQ DKK3 DLG5 DLGAP2 DNAH10 DNAJC17 DNAL1 EBF4 EPHB2 ESR1 EXT1 FAM13B FAM90A1 FBXO24 FBXO31 FBXO43 FCHSD1 FDXACB1 FFAR2 FGFR3 FIZ1 FNDC3B FOXI3 FOXK1 FRMD4A FXR2 FYB2 G3BP2 GALNT3 GALNT6 GFRA4 GJC1 GLB1L2 GNAS GNAT2 GOPC GRP HAUS1 HERC1 HIGD1C HK1 HLA-DRA ICMT INCA1 IRF2BPL ITGA3 ITPK1 KCNE1 KIF1C KLHDC7A KNDC1 KRAS KRTAP20-3 KYNU LARP1 LARP7 LIPA LRCH1 LRRC2 LY6G5C LYRM4 MACC1 MAN2B2 MAPK15 MBD5 MCF2L MFAP3L MIER3 MLLT6 MMP16 MNS1 MROH6 MT1F MTMR9 MUC5B MYBPC3 NALF1 NELFE NELL2 NFATC1 NFATC2IP NFKB1 NLN NOD1 NOD2 NOTCH1 NRXN1 NT5C2 NXN OAS1 OGFOD3 OR51B5 OS9 OXA1L PACS2 PANK4 PARD3 PARD3B PAXBP1 PBX2 PDCL3 PDE4D PDE6B PDE7B PDGFA PGBD2 PGLYRP4 PIGG PINX1 PIWIL3 PJA2 PLAGL2 PLD3 PLS1 POGLUT3 PPP1R12B PPP1R9A PPP6R1 PREX1 PSMB4 PTHLH PTK2 PTPRN2 RAB11FIP3 RAB11FIP4 RAD17 RAMP3 RCCD1 RCN3 RGS12 RHOXF1 RND3 RPTOR SEC16A SFT2D1 SGTB SH3PXD2A SHBG SIPA1 SKI SLC12A7 SLC15A5 SLC38A5 SLC3A2 SLC66A2 SLC6A18 SLC6A19 SLC9A3 SMIM12 SMNDC1 SMOC2 SMYD3 SNX8 SORCS2 SOX18 SRSF10 SSTR1 ST6GALNAC3 STAT5B STBD1 STK24 STX7 SUPT5H TAF4B TAF9 TBC1D22A TBPL1 TCEA3 TMEM245 TMIE TMPO TNFRSF10C TNFRSF18 TNFRSF21 TNFRSF25 TNFSF9 TPO TRIM26 TRIR UBE2I UCK2 UCKL1 UNC13A UNC45A UNC5A UNC5D USP10 USP32 UST VENTX VPS53 VSTM2L WDR17 WDR26 XAGE3 XPO1 ZFPM1 ZFYVE19 ZFYVE21 ZGRF1 ZNF266 ZNF282 ZNF34 ZNF385B ZNF436 ZNF541 ZNF554 ZNF709 ZSCAN18 ZZEF1

Column: pone.0190698.s002.docx-0-Gene
Caption: probe sites were validated with bisulfite pyrosequencing or Mass Array Epityper. (S1 Text and **S1 Table**)  Validation studies for genome wide DNA methylation data.(DOCX)  Click here for additional data file
Genes (5): CYBA DECR1 GSTM5 KCNE1 RASSF2

Column: pone.0190698.s004.xlsx-Sheet1-Unnamed_1
Caption: and antibody performance to choose candidate genes for subsequent studies (Table 4, Fig 5, **S3**)  Correlation between DNA methylation and RNA- Seq—all pairs analysis.(XLSX)  Click here for additional data file
Genes (298): AARSD1 ACOX3 ACSL3 ACSL6 ACTR2 ACTRT1 ACTRT2 ADCY8 ADGRA1 AFDN AGO2 AKTIP ALKBH1 ALX4 AMER3 AP1M2 APBB2 ARFGEF3 ARL15 ATG7 ATP11B ATP8B3 ATR AUTS2 B3GLCT BACH2 BBX BRAT1 BTBD17 C19orf47 C1RL CAB39 CACNA1H CAMKMT CARM1 CBFA2T3 CCDC172 CCDC82 CCND1 CCNQ CCSER1 CDK11B CELA3A CETN1 CFAP68 CGB2 CHD7 CHPF CKAP5 CLASP2 CLASRP CLMP CNBD2 CNKSR3 CNNM4 CPNE3 CRAMP1 CRTC2 CSTB CTDSP2 CTNND1 CTXN1 CYFIP1 CYP26B1 DAB1 DCBLD2 DGKQ DIP2C DKK3 DNAJC17 DNAJC5B DNHD1 DOCK5 DOK7 DPP6 DUSP23 ELAVL1 EMX1 EPGN ERAL1 FAM3A FAM76A FBXL2 FCSK FDXACB1 FKBP14 FKBP2 FNDC3A GALNT10 GALNT3 GALNT5 GALNTL6 GCNT3 GFI1B GJA9 GLB1L3 GMPR2 GNAO1 GNL1 GP6 GPD1 GRIP1 GSG1 HAVCR1 HCN2 HEPHL1 HGFAC HIBADH HIBCH HINT3 HIVEP3 HLA-DOA HLA-DRA HPX HRH3 HS3ST4 ICMT IFT54 IGF2R ILRUN INCENP ING5 INPP5A INSR IRX2 ISYNA1 ITGA7 JAGN1 JMJD8 JRKL KCNE1 KCNJ5 KCNQ1 KIAA1191 KIAA1671 KIF1A KLB KLHL1 KLK14 LAIR2 LMO7 LPIN2 LSM6 LYPD6 MAD1L1 MAFK MAN2B2 MAP3K15 MATR3 MCF2L METTL15 MICU2 MMP17 MTCH2 MTMR6 MUC6 MVB12B MYCBP NAT10 NCAPH NCOR2 NDRG4 NDUFA10 NDUFV3 NEDD8 NFATC1 NHEJ1 NIN NKPD1 NOBOX NOL4L NRIP1 NRXN3 NSMAF NT5C NUP85 OBSCN OR10AD1 P3H2 PARP4 PATL1 PCED1B PCSK6 PCTP PDCD1 PDE6B PDZD4 PELI2 PEX10 PIWIL3 POLR2D POLR3B POU3F3 PREPL PREX2 PRP4K PRR15 PSEN2 PTPRB PTPRN2 RAD17 RBM12B RBMS2 RFTN1 RFX1 RGS11 RGS19 RORA RPH3AL RPL26 RPRD1A RPS12 RUNDC1 RUNX2 SCML4 SCRIB SCYL1 SDHD SESN1 SGSM1 SIPA1 SLC10A4 SLC23A3 SLC25A17 SLC25A28 SLC25A29 SLC35F3 SLC38A5 SLC3A2 SLC68A1 SLC6A18 SLIRP SMTNL2 SNAP47 SNX18 SORBS3 SORCS2 SPATA13 SPPL2B SPRYD7 SPSB4 SPTBN1 SSTR1 ST7L ST8SIA4 STARD8 STBD1 STIM1 STPG4 STUB1 SUV39H1 SYT7 TAF9 TBX15 TENM4 TESK1 TIMM44 TIMM8B TMEM184A TMEM198 TMEM217 TNPO1 TNPO3 TOX2 TP73 TPD52 TPO TRAPPC12 TRAPPC8 TRIM26 TRIM29 TRIM31 TRPV2 TRRAP UAP1 UBE2E1 UGGT1 USP32 USP49 USP8 VEZT VIT VPS37B VPS52 VPS53 WDR17 WIPI1 WRAP73 YPEL2 ZC3H13 ZCCHC14 ZFPM1 ZFYVE27 ZNF101 ZNF132 ZNF444 ZNF512 ZNF721

Column: pone.0190698.s003.xlsx-Sheet1-S2_Table_50_Top_differentially_expressed_mRNA_transcripts
Caption: all pairs, pairs with male offspring, and pairs with female offspring respectively (Fig 4). **S2 Table**  50 top differentially expressed mRNA transcripts.(XLSX)  Click here for additional data file
Genes (19): ALG9 BCR C2orf72 C6orf136 CBLB DMXL2 ERBB2 FAM47E-STBD1 FBRS FUS NAPB NUP214 SLC9A1 SPICE1 SRPK2 THAP6 TOX4 TTC7B U2AF1L4

Column: pone.0190698.s003.xlsx-Sheet1-Unnamed_4
Caption: all pairs, pairs with male offspring, and pairs with female offspring respectively (Fig 4). **S2 Table**  50 top differentially expressed mRNA transcripts.(XLSX)  Click here for additional data file
Genes (40): ABLIM1 AP1G1 ARHGEF12 BRAP CBFA2T2 CHMP1B CNOT10 COPS6 CUL1 DDX42 EDEM1 EIF3G ERBB3 EXOSC9 FBXO3 GAPVD1 LONP2 MEN1 PCNX1 PDCD6IP POLD3 PPP6R3 PPRC1 PRMT2 RIOX2 RREB1 SS18 ST7 STARD5 STAT6 TBX3 THAP6 UBAP2 UBAP2L VPS4B XPO1 ZBTB7B ZNF592 ZNF655 ZSCAN18

Column: pone.0190698.s003.xlsx-Sheet1-Unnamed_8
Caption: all pairs, pairs with male offspring, and pairs with female offspring respectively (Fig 4). **S2 Table**  50 top differentially expressed mRNA transcripts.(XLSX)  Click here for additional data file
Genes (43): ABI2 ADGRL3 BBS5 BCL2L1 BTBD9 CANT1 CGGBP1 CHCHD7 DMD DYRK1B EMC8 GAB3 HIVEP2 HSDL1 IBTK KCTD2 KEAP1 LGSN LRCH1 MAML1 MBD4 MCM4 MEPCE PHF20 PIK3R2 PLAGL1 PRSS12 PRSS16 RALGAPA1 RANBP10 RDH10 SFXN1 SLC25A10 SLC6A8 SNRNP48 SNX5 TNFSF10 TP53I3 TSPYL2 TTC21B TVP23C-CDRT4 ZBTB33 ZNF43

Column: pone.0190698.s005.xlsx-Sheet1-Unnamed_1
Caption: Correlation between DNA methylation and RNA- Seq—male pairs analysis.(XLSX)  Click here for additional data file
Genes (353): ABCD3 ABCG1 ADAMTS2 ADARB2 AMER3 ANAPC5 ANGEL2 ANKHD1-EIF4EBP3 AP3B2 ARAF ARHGEF12 ARLN ARX ASAH1 ASCL2 ATG16L2 ATP10B ATP13A4 AUH AURKB B4GALNT3 BANP BCL11B BCORL1 BLOC1S2 C17orf100 C1GALT1C1 CACNA1C CACNG4 CADPS CALCA CAMK1D CASP9 CATSPERD CATSPERG CCDC110 CCDC136 CCKBR CCNQ CD96 CDC42EP4 CDIN1 CDK12 CENPO CEP97 CETN2 CFAP74 CLRN3 CLVS2 CNP COL26A1 COL6A1 COP1 COQ4 CRAMP1 CRIPTO3 CSNK1G1 CTCF CTDP1 CTNNA3 CTTN CUL4B CUX1 CYBA DACH2 DCAF17 DCP1A DCPH1 DEFB104A DEFB104B DHFR2 DHTKD1 DLG4 DLGAP1 DLX4 DMKN DOCK11 EBF3 ECRG4 EDRF1 EHBP1L1 EHD4 EIF2B2 EIF4EBP3 EIPR1 ENO1 ENOX1 EOLA2 ETS1 EXTL1 F10 F11 F8 F8A1 F8A2 F8A3 FABP5 FAM120C FBXL16 FBXL2 FBXO27 FCAMR FCMR FIP1L1 FLNA FLOT1 FOXI2 FRAS1 FREM2 FTSJ1 GAK GALNT5 GATA2 GATD3 GLB1 GNAL GNAZ GORASP1 GPM6B GPSM3 GSTM1 GSTM5 H3C11 H4C13 HELB HHAT HIPK3 HOXC11 HSD17B12 HTATSF1 IDH1 IER2 IFNGR1 IFT54 IGSF21 IKBKG IL13RA1 ISL1 ISOC1 JAGN1 JAK2 KBTBD6 KCTD16 KIR2DL4 KISS1R KLHL1 KLHL36 KNDC1 KPNA4 KRT74 LAMA2 LAMTOR1 LENG9 LOC728392 LONP1 LRP1 LRRTM3 LRRTM4 LRTOMT LYPD6 MAMDC2 MAPK7 MARCHF1 MARCHF4 MBP MC2R MCF2L MCM3 MCM3AP MCRS1 MED30 MED31 MEGF8 METTL2A METTL8 MGAT1 MGAT4A MGMT MICALL2 MID1IP1 MOB1A MOBP MORC4 MPPED2 MTCL2 MTX3 MUC12 MYCBP MYH15 MYO7B NAA10 NABP1 NAP1L4 NCALD NCAPH NCKAP1L NFASC NFATC3 NHLH2 NHS NOS1AP NOTCH4 NPHP4 NRXN3 NSDHL NSMAF NSMCE2 NUDT3 NYAP1 OOEP OPCML OTUD5 PABPC1 PARD3B PAX6 PC PCDHA1 PCDHA2 PCDHA3 PCDHA4 PCDHA5 PCDHA6 PCDHA7 PCDHA8 PCSK6 PDHA2 PDK3 PECR PEPD PGK1 PGLYRP4 PHF8 PITX3 PLD2 PLEKHF2 PLIN3 PNCK POMGNT1 POU6F2 PPARGC1B PPFIBP1 PPP2R5B PRKAR1A PRKCG PRPS2 PSMC4 PSMD11 PTPRC PTPRN2 PTRHD1 PTTG2 PVR PYCR1 QRFP RAB11FIP2 RABGEF1 RAG1 RANBP1 RAP2C RASGEF1A RASSF2 RBFOX3 RENBP RFESD RGL2 RGS12 RGS9 RMND1 ROBO2 RORA RPIA RPL3 RPL5 RPN1 RPRD1A RPS6KA2 RPS6KA6 RREB1 RSPH14 RUBCN RXRB S100A10 SBF1 SCML4 SEC31A SERPINA1 SFTA2 SLC12A5 SLC39A7 SLC6A8 SLN SMARCD3 SMIM3 SNX10 SNX29 SOWAHD ST8SIA4 STARD8 STX10 STYK1 TAPBP TBC1D1 TCEAL8 TECPR2 TEKTL1 TENM4 TFAP2B THAP4 THEM4 THUMPD1 TIAM2 TMEM117 TMEM169 TMEM47 TMEM9B TMPPE TMPRSS11A TMTC4 TNS3 TNXB TPPP TPSG1 TRAM2 TRIM10 TRMT2A TRUB2 TSBP1 TSPYL5 TTC16 TTC21A TUBA1B TUT4 TYMS USB1 VEZF1 VPS33A WASHC5 WDR20 WNT2B YBEY YIPF5 YPEL5 ZBTB8A ZIC5 ZNF17 ZNF275 ZNF319 ZNF484 ZNF610 ZNF697 ZNF774 ZNF846 ZNRD2
